Paper: PMC4806223 (part 2 of 2)
Gene lists read by software from the paper's tables and supplementary files (Rummagene). Names were converted to human gene symbols, whatever the organism studied; row order is not kept.

Column: mmc2.xlsx-Upregulated_genes_D6-Unnamed_2
Genes (1319): AAAS, AAMP, AATF, ABCA1, ABCA10, ABCC6, ABCD4, ABCG2, ABI3BP, ACAA1, ACAD8, ACKR3, ACOX2, ACSL4, ACTG2, ACTR2, ADAM21, ADAMTS19, ADAMTS2, ADAMTS6, ADAT1, ADD1, ADGRB3, ADGRG2, ADGRG3, ADGRL2, ADORA2A, ADPRHL1, ADRA2A, ADRB3, AFF3, AFMID, AGBL2, AGPAT3, AHCY, AIFM2, AIG1, AK2, AKAP7, AKR1A1, AKR7A3, ALDH1A2, ALDH5A1, ALDH6A1, ALDH7A1, ALK, ALKBH2, ALLC, AMMECR1, AMOTL2, AMY1A, AMY2B, ANGPT2, ANGPTL4, ANKRD40, ANKS1B, ANKZF1, ANLN, ANO6, ANP32A, ANP32D, ANPEP, ANTXR2, ANXA8L1, AP1M1, APBB2, APEX1, APEX2, AQP6, AQR, ARAP3, ARHGAP11A, ARHGAP24, ARHGAP28, ARHGAP31, ARHGAP42, ARHGAP8, ARHGAP9, ARHGEF12, ARHGEF17, ARHGEF39, ARHGEF9, ARMC9, ARPC3, ARPP21, ASAP3, ASB12, ASCL1, ASF1B, ASIC1, ASPM, ASS1, ATAD2, ATAD5, ATF2, ATF5, ATF6B, ATF7IP, ATIC, ATOH8, ATOSA, ATP11A, ATP11B, ATP5F1B, ATP6AP1, ATP6V0A4, ATP6V1B1, ATP6V1C2, ATP6V1G2, ATP8A1, ATRN, ATXN2L, AUNIP, AURKA, AURKB, AXIN1, AZI2, B4GALT1, BAG1, BATF2, BAZ1B, BBOF1, BCAS3, BCAT1, BCL2L14, BCLAF3, BCORL1, BDH1, BDNF, BIN1, BIRC5, BLM, BMP3, BMPR1B, BRCA1, BRCA2, BRD4, BRIP1, BST2, BTN3A2, BUB1, BUB1B, BZW2, C14orf132, C1orf198, C1orf21, C20orf96, C21orf58, C3orf62, C8orf33, CACNA1G, CACNA2D2, CACUL1, CAD, CALB1, CALB2, CALCA, CALHM2, CAMK1G, CAMK4, CAPN5, CARD8, CARHSP1, CARS1, CARTPT, CAT, CATSPERE, CBFA2T2, CBS, CBX1, CCBE1, CCDC106, CCDC136, CCDC15, CCDC28B, CCDC3, CCDC40, CCDC51, CCDC68, CCDC71, CCDC88A, CCDC90B, CCDC92, CCNA2, CCNB1, CCNB2, CCND1, CCND2, CCNE2, CCPG1, CCR6, CD177, CD200, CD248, CD34, CDC14B, CDC20, CDC25A, CDC25B, CDC25C, CDC42EP3, CDC42EP4, CDC45, CDC6, CDCA2, CDCA3, CDCA4, CDCA5, CDCA7L, CDCA8, CDH11, CDH23, CDIN1, CDK2AP1, CDK5RAP2, CDK6, CDKN3, CDRT4, CDT1, CDYL, CELF6, CENPA, CENPE, CENPF, CENPH, CENPI, CENPK, CENPM, CENPU, CENPV, CENPW, CEP128, CEP19, CEP41, CEP44, CEP55, CEP68, CEP85, CERS2, CERS6, CFAP43, CFAP91, CFDP1, CFL2, CGB7, CGNL1, CHAC1, CHAF1A, CHCHD6, CHD3, CHEK1, CHGA, CHM, CHST11, CIAO1, CIAO2B, CILP, CIPC, CIT, CIZ1, CKAP2, CKAP2L, CKAP5, CLASP1, CLGN, CLIC2, CLK3, CLMP, CLSPN, CMKLR2, CNBP, CNGA1, CNN1, CNNM2, CNOT1, CNOT12, CNOT3, CNPY3, CNTD1, CNTLN, CNTNAP4, CNTNAP5, COG2, COL3A1, COL6A3, COL9A1, COLQ, COMMD9, COPS2, COPS7A, COPS7B, CORIN, COTL1, COX7C, CPAP, CRABP1, CRACD, CRB1, CREB3L2, CRELD2, CRISPLD2, CRTAP, CRTC3, CS, CSF3R, CSGALNACT2, CSPP1, CSTF3, CTDSPL2, CTNNBL1, CTR9, CTSK, CTSV, CUTA, CUX1, CUX2, CXXC1, CYB5A, CYP2E1, DAPK1, DBH, DBP, DBX1, DCAF11, DCAF7, DCLK3, DCLRE1B, DDC, DDIT4, DDX19A, DDX25, DDX28, DDX41, DDX56, DELE1, DEPDC1, DEPDC1B, DFFB, DGAT2, DHFR, DHX30, DIAPH3, DISP1, DKK2, DLG1, DLG2, DLGAP5, DLK1, DLL3, DNA2, DNAAF11, DNAH17, DNAJA3, DNAJB13, DNAJC10, DNAJC12, DNAJC14, DNAJC7, DNMT1, DOCK11, DOK3, DOLK, DPH1, DPH7, DPP6, DPP7, DPYSL3, DRC3, DRC7, DSN1, DTL, DTX3L, DUOX1, DUSP16, DUSP2, DUSP22, DVL2, DXO, DYNC2I2, E2F1, E2F2, E2F7, E2F8, ECT2, EDN1, EDNRB, EFCAB11, EFNA4, EFNB2, EGFR, EHD2, EIF2AK1, EIF3C, EIF3G, EIF4EBP3, EIF4G3, ELAVL4, ELL3, ELOVL2, ELOVL3, ELP6, EME1, EML5, EN1, ENHO, ENO3, ENPP2, EPAS1, EPB41, EPB41L1, EPHA6, EPHB2, EPHB3, ERBB2, ERGIC3, ESCO2, ESPL1, ESS2, ETF1, ETS2, ETV1, ETV6, EVI5, EWSR1, EXD2, EXO1, EXOC6B, EZR, F2R, F3, FAF1, FAHD2A, FAM107B, FAM111B, FAM114A2, FAM117B, FAM120A, FAM13B, FAM167A, FAM177A1, FAM204A, FAM222A, FAM50B, FAM76A, FAM86B1, FANCA, FANCD2, FANCD2OS, FANCG, FANCI, FARP2, FBH1, FBLN2, FBP1, FBXL5, FBXL7, FBXO25, FBXO42, FBXO5, FBXW10, FBXW10B, FEN1, FERRY3, FGF11, FGF17, FHAD1, FHIT, FIGLA, FIGNL1, FIRRM, FKBP15, FLRT1, FNBP1, FNBP1L, FNDC5, FNTB, FOLR1, FOXM1, FREM1, FTL, FTO, FUT8, FXYD6, G0S2, G3BP1, GAB4, GABRP, GAL3ST1, GALNT10, GALNT14, GALNT2, GALNT6, GATA2, GATA4, GBA1, GDF10, GFM2, GFRA2, GGH, GGT5, GID4, GIMAP2, GINS2, GINS4, GIT1, GK, GLCCI1, GLE1, GLMP, GLT8D1, GLYR1, GNG2, GNG7, GNL1, GOLGA4, GOLIM4, GOSR1, GPATCH4, GPATCH8, GPBP1, GPC5, GPR156, GPR176, GPR27, GPR83, GPS1, GPSM2, GREM2, GRIK4, GRINA, GRM7, GSE1, GTF2F1, GTSE1, GUCY1B1, H2AZ2, H2BC17, H2BC9, HAND1, HAND2, HASPIN, HAUS5, HAUS8, HCFC1R1, HCN3, HDAC5, HDLBP, HELLS, HELZ2, HERPUD1, HEY1, HID1, HIF3A, HIRIP3, HK2, HLA-B, HLA-C, HLF, HM13, HMG20A, HMG20B, HMGB2, HMMR, HOMER2, HOXC9, HPSE2, HROB, HS3ST2, HS6ST2, HSPA4, HSPB1, IDH2, IFI27, IFI35, IFI44L, IFIT1, IFIT3, IFITM1, IFITM3, IFT80, IFT81, IGBP1, IGDCC3, IGF2, IGFBP4, IGFBPL1, IGSF11, IL12A, IL18BP, IL20RA, IL22RA2, ILF3, INCENP, ING5, INKA1, INPPL1, INSIG1, IP6K2, IPO4, IPO5, IPO7, IQCC, IQGAP3, IRF7, ISL1, ITGA9, ITGB3BP, ITPR1, IZUMO4, JCAD, JPT2, KANK2, KATNIP, KCNC1, KCND1, KCNIP4, KCTD12, KCTD19, KCTD2, KDELR1, KDM3A, KHDC4, KHK, KIAA1549, KIF11, KIF13A, KIF14, KIF15, KIF18A, KIF20A, KIF20B, KIF22, KIF23, KIF24, KIF2C, KIF4A, KIFC1, KLC3, KLF7, KLHL12, KLHL23, KLHL5, KMT5A, KNL1, KNSTRN, KNTC1, KPNA2, KRT83, KRT86, KTN1, L3MBTL4, LARP1, LARS2, LASP1, LBH, LCORL, LCP1, LEF1, LGI1, LGR5, LIAS, LIG1, LIMA1, LIN28B, LOC389831, LRAT, LRBA, LRIF1, LRRC2, LRRC37B, LRRC42, LRRC8A, LRRFIP1, LRRTM1, LSP1, LSS, LTAP1, LUC7L2, LYNX1, LZTFL1, LZTS1, MAB21L1, MAB21L2, MACROD2, MAD1L1, MAD2L1, MAEA, MAGEA1, MAGED4, MAGI3, MAML3, MANEAL, MAP3K13, MAP4K1, MAP4K4, MAPKAPK2, MARCKSL1, MASTL, MATN3, MBD2, MCC, MCM10, MCM2, MCM4, MCM5, MCM7, MCMBP, MDFI, MED15, MED29, MED9, MELK, MEPCE, MEST, MFAP3L, MFAP4, MGAT4B, MGAT4C, MIB1, MINDY1, MITF, MKI67, MKRN1, MLLT1, MLLT6, MMP15, MMP2, MMP28, MMUT, MN1, MND1, MNS1, MOB3B, MORN5, MPI, MPPE1, MPPED2, MPRIP, MRE11, MRO, MRPL11, MRPL18, MRPL34, MRPL38, MRPL40, MRPL48, MRPS6, MRPS9, MSH5, MSI1, MSI2, MTFR2, MTHFD2, MTHFSD, MTMR11, MTURN, MUC1, MX2, MXD1, MXD4, MXRA8, MYBL1, MYBL2, MYEF2, MYH10, MYH15, MYOZ2, MYRIP, NAA10, NARS2, NBEAL1, NBPF1, NCALD, NCAPD3, NCAPG2, NCAPH, NCOA1, NCOA2, NCOA6, NCSTN, NDC80, NDUFAF5, NEBL, NECTIN3, NEFH, NEIL2, NEIL3, NEK10, NEK2, NELFA, NELFCD, NET1, NEUROG2, NEUROG3, NF2, NFASC, NFATC4, NFIB, NFKBIL1, NFYC, NLGN2, NLN, NLRC5, NMRAL1, NMT1, NMU, NONO, NPAS4, NPM3, NPR1, NPR2, NPRL2, NPTX2, NR2C1, NR5A2, NRG3, NRSN1, NSG2, NSMCE2, NSRP1, NTHL1, NTRK2, NUDCD3, NUF2, NUMA1, NUP214, NUP54, NUP62, NUSAP1, NXN, OAS1, OASL, OCA2, OCRL, OIP5, ORC1, ORC6, OSR2, OTOR, OVGP1, OXCT1, P2RY12, P3H3, P3H4, PAAF1, PAH, PAK1, PANX1, PARD3, PARD3B, PARP16, PARP6, PARPBP, PBK, PBX2, PC, PCBP3, PCDH18, PCDH9, PCDHB16, PCDHB3, PCGF5, PCLAF, PCOLCE, PCSK6, PCYOX1, PCYT2, PDAP1, PDCD6IP, PDE3B, PDE9A, PDGFRB, PDS5A, PDZD2, PDZK1, PDZRN3, PEAR1, PEBP1, PER3, PEX11B, PGAM2, PGAP4, PGF, PGLS, PHF20, PHF21A, PHF21B, PHF6, PHGDH, PHKA2, PHOX2B, PICALM, PIF1, PIK3R2, PIK3R3, PILRA, PIM2, PIMREG, PIPOX, PIR, PITPNA, PIWIL1, PKD2L2, PKNOX2, PKP2, PLCD4, PLD5, PLEKHA6, PLEKHA8, PLEKHG2, PLK1, PLK2, PLK4, PLN, PLPPR4, PLXNA4, PML, PNMA2, POLA1, POLA2, POLE, POLE2, POLQ, POLR1A, POLR1B, POP4, PPA2, PPARA, PPFIBP2, PPM1M, PPP1R14B, PPP1R16B, PPP1R3B, PPP1R3C, PPP2CA, PPP2R5C, PRAF2, PRC1, PRCC, PRDM2, PRDM4, PRDM8, PRH2, PRICKLE4, PRIM1, PRIM2, PRIMA1, PRKCZ, PRKG1, PRKN, PRKRIP1, PRLHR, PRMT2IP, PRPF38A, PRPF4, PRR11, PRR4, PRRC2A, PRSS1, PSEN1, PSMC3IP, PSRC1, PTCH1, PTMS, PTP4A1, PTTG1, PTTG2, PUM2, PYCR1, R3HDM1, RAB1B, RAB26, RAB2B, RAB5IF, RABEP1, RABL6, RACGAP1, RACK1, RAD50, RAD51, RAD51AP1, RAD54L, RAI2, RALBP1, RAN, RANBP17, RANBP3, RARRES1, RASL10B, RBBP4, RBL1, RBM10, RBM22, RBM23, RBM39, RBMS3, RBP3, RCL1, RDH12, RDM1, REC8, REG4, REPIN1, REPS2, RFC1, RFC4, RFLNB, RFTN1, RFXAP, RGS5, RHOF, RIMS1, RIMS4, RIPK1, RNASEH2A, RND1, RNF207, RNF40, RNF8, ROR1, RPL11, RPL13, RPP25, RPRD1A, RPS6KA2, RRM2, RSL24D1, RTKN2, RTL1, RUMY1, RWDD4, RYR2, S100PBP, S1PR3, SACK1D, SAE1, SANBR, SAPCD2, SARDH, SART3, SAXO4, SAXO6, SCAF11, SCFD1, SCMH1, SCRT1, SDK1, SEC62, SEMA4D, SEMA5B, SEMA6A, SERPINC1, SERPINF1, SETDB1, SF1, SF3A3, SF3B1, SFRP1, SFRP4, SFXN2, SGIP1, SGO1, SGO2, SHCBP1, SHD, SHF, SHMT1, SHROOM3, SIPA1, SIRPG, SKA1, SKA2, SKA3, SKP2, SLA, SLC13A3, SLC16A6, SLC18A2, SLC25A36, SLC26A4, SLC2A1, SLC2A4RG, SLC30A3, SLC35D3, SLC6A2, SLC7A10, SLC7A4, SLC8A3, SLITRK6, SMAD5, SMARCAL1, SMARCC1, SMARCD2, SMARCE1, SMC2, SMC3, SMC4, SMC6, SMOC1, SNAI1, SNAI2, SNCAIP, SNRPN, SNUPN, SNURF, SNX15, SORCS3, SORL1, SOX12, SP2, SPAG5, SPATS1, SPATS2, SPC24, SPC25, SPG7, SPIN1, SPINT2, SPOCK1, SPRING1, SPRY1, SPSB4, SREK1, SRP14, SRPK1, SRRM4, SRSF2, SRSF4, SRSF7, SS18, SSPN, SSRP1, SSTR2, ST13, ST3GAL1, ST6GALNAC5, ST8SIA1, STAT3, STC2, STIL, STK40, STRIP1, STS, STX5, STX6, STXBP4, SUDS3, SUGP2, SULT1A2, SULT1A3, SULT1A4, SULT1C2, SULT2B1, SUSD2, SUSD5, SUV39H1, SUZ12, SYAP1, SYNE2, SYNJ2BP, SYNPO2, SYT2, SYT4, SYT9, TACC3, TAOK3, TARBP2, TBX3, TCF19, TCF3, TCF4, TCF7, TCF7L1, TCP10L, TCTN3, TEX15, TFAP4, TFCP2, TGIF2, TGM2, TGM4, THAP4, THBS4, TICAM1, TICRR, TIMELESS, TIMP2, TIMP3, TJP1, TK1, TLE2, TLE3, TLK1, TLK2, TM9SF4, TMC5, TMEM176B, TMEM208, TMEM51, TMEM97, TNFRSF1B, TNFSF4, TNIP1, TNS3, TOP2A, TOP3A, TPGS2, TPX2, TRAFD1, TRAIP, TRAPPC2, TRIM24, TRIM41, TRIM44, TRIO, TRMT10B, TROAP, TRPC4AP, TRPT1, TRPV4, TSLP, TSPAN18, TSPAN7, TSSK2, TTC23, TTC5, TTC7A, TTK, TTYH2, TUBGCP3, TULP3, TULP4, TXK, TXNIP, UACA, UBAP2, UBAP2L, UBC, UBE2C, UBE2G1, UBE2T, UBFD1, UBL4A, UBR5, UHRF1, ULK3, UNC5B, UNC5C, USP18, USP2, USP28, USP39, USP47, USP9X, USPL1, UTP14C, VAC14, VASN, VCAM1, VEZT, VIPR2, VIRMA, VPS16, VPS26B, VPS45, VRK1, VSTM2L, VTI1B, WDHD1, WDR62, WDR76, WDR81, WDR82, WFIKKN2, WFS1, WHR1, WIPF2, WRAP53, XAF1, XRCC5, XRCC6, XXYLT1, ZC3H6, ZCCHC14, ZCRB1, ZCWPW1, ZEB1, ZFP36L2, ZGRF1, ZIM2, ZMYM4, ZNF133, ZNF232, ZNF233, ZNF273, ZNF285, ZNF33A, ZNF354C, ZNF367, ZNF423, ZNF516, ZNF527, ZNF556, ZNF567, ZNF580, ZNF587, ZNF624, ZNF629, ZNF655, ZNF662, ZNF687, ZNF695, ZNF714, ZP2, ZRANB3, ZSCAN20, ZSCAN29, ZW10, ZWINT

Column: mmc2.xlsx-Downregulated_genes_D6-Unnamed_2
Genes (1406): AAMDC, ABCA12, ABCA5, ABCC4, ABCC9, ABCG1, ABHD5, ABLIM3, ABR, ACADL, ACADM, ACER2, ACHE, ACP3, ACP5, ACRBP, ACTR3B, ACVR1, ACVR2A, ADAM12, ADAM17, ADAM19, ADAMTS4, ADAMTS5, ADCK2, ADCY1, ADCY5, ADCY7, ADM, ADM2, ADORA1, ADRB2, ADSS2, AGER, AGMAT, AGO3, AGPAT4, AGTRAP, AHNAK2, AK4, AKAP12, AKAP9, AKR1B10, ALG6, ALOX5AP, ANAPC11, ANG, ANK1, ANKH, ANKLE2, ANKRD50, ANOS1, ANXA1, AOX1, AP1G1, AP1S2, AP1S3, APH1B, APOL1, APOL6, APPBP2, APTX, AQP11, AQP3, ARFGEF1, ARFIP1, ARHGAP12, ARHGDIB, ARHGDIG, ARHGEF10, ARID5B, ARL4A, ARL4C, ARMH4, ARSB, ARSD, ARSJ, ASCC3, ASIC3, ASPHD1, ASPHD2, ASRGL1, ASXL3, ATF3, ATOX1, ATP5MF, ATP5MJ, ATP5MK, ATP6V0A2, ATP6V1C1, ATP6V1D, ATP6V1E2, ATP8A2, ATP9A, ATXN7L1, AVIL, AVL9, B3GAT1, B3GNT5, B4GALNT3, BAIAP2L1, BATF3, BAZ2B, BBLN, BCAM, BCHE, BCL2L2, BCL6, BEND7, BEST1, BEX5, BHLHE40, BICDL1, BID, BIK, BLVRB, BLZF1, BMAL2, BMF, BMP1, BMP8B, BNC2, BOC, BPNT2, BRWD1, BRWD3, BTBD6, BTD, BTG1, BTG3, C1GALT1C1, C1QL3, C1QL4, C1RL, C1orf185, C20orf141, C2CD2, C3AR1, C3orf52, C5orf15, C9orf72, CA11, CA12, CA13, CALHM5, CALY, CAMK1D, CAMK2D, CAMK2N1, CAMK2N2, CAMKK1, CAMSAP3, CAMTA1, CAMTA2, CAPZA2, CARD10, CASD1, CASP4, CASP5, CASP8, CASQ1, CASZ1, CAVIN2, CBR3, CBR4, CBX5, CCDC167, CCDC186, CCDC7, CCDC74A, CCDC85B, CCN1, CCN2, CCNA1, CCNJ, CCSER2, CD274, CD276, CD46, CD59, CD79A, CD9, CDC26, CDC42EP1, CDH20, CDH3, CDH5, CDH8, CDK14, CDK15, CDK8, CDKN2B, CDKN2D, CDS1, CEACAM1, CELSR1, CEMIP2, CEP170B, CEP20, CEP85L, CERCAM, CERKL, CERT1, CFAP45, CHCHD1, CHCHD7, CHIC1, CHIC2, CHL1, CHORDC1, CHPT1, CHRD, CHST1, CHST15, CHST2, CHST7, CIBAR2, CISD1, CKLF, CKMT1A, CKMT1B, CLCF1, CLDN4, CLIC1, CLIP1, CLOCK, CLSTN3, CMSS1, CMTM7, CMTM8, CNEP1R1, CNKSR1, CNOT6, CNR1, CNTNAP3B, COBL, COL11A2, COL14A1, COL18A1, COL19A1, COL2A1, COL4A1, COL4A2, COL9A2, COMMD2, COMMD6, COMP, COMT, COMTD1, COQ4, CORO2B, COX15, COX17, COX5A, COX7A2L, CPA4, CPEB2, CPNE8, CPSF4, CRADD, CREB3, CREM, CRIP1, CRLF1, CROT, CRTAC1, CSK, CSPG4, CSRNP1, CSRP1, CST3, CTC1, CTHRC1, CTSS, CX3CL1, CXCL16, CYP1B1, CYP24A1, CYP7B1, CYRIA, CYSLTR2, DACT1, DAPK2, DBNDD2, DCBLD1, DCUN1D3, DCUN1D4, DDR1, DDX54, DEFB109B, DENND11, DENND3, DGCR2, DGKH, DHCR24, DIXDC1, DLK2, DMAC2L, DMKN, DMTN, DNAAF2, DNAJC16, DNAJC25, DNER, DNMBP, DOK1, DPY19L2, DRAXIN, DSG2, DST, DTD2, DUS4L, DUSP8, DYNC2LI1, DYNLL2, E2F5, EBPL, ECHDC3, ECM1, EDEM1, EDIL3, EDN2, EEF2K, EFNA1, EGR1, EGR2, EHD1, EID3, ELAPOR1, ELF4, ELL2, ELOB, ELOC, EMB, EMG1, ENSA, ENTPD7, ENTREP3, EPB41L2, EPB41L4A, EPG5, EPHX4, EPPK1, EPS8L1, ERAP1, ERAP2, ERAS, ERBB4, ERC2, ERMP1, ERN1, ERO1A, ERO1B, ERP27, ETNK1, ETS1, EVA1C, EXOG, EXPH5, EYA4, F12, F2RL1, F2RL2, FAAP100, FABP5, FAIM, FAIM2, FAM131A, FAM135A, FAM162A, FAM174C, FAM20C, FAM43A, FAM78B, FAT4, FAXC, FBXO2, FBXO21, FBXO22, FBXO3, FBXO32, FCMR, FEM1B, FEZ1, FGF5, FGF6, FGFR2, FGFR4, FGFRL1, FHIP2A, FHL2, FJX1, FKBP14, FKBP1B, FLI1, FLRT3, FLYWCH1, FMN1, FMNL3, FNDC3A, FNDC3B, FOS, FOSL1, FOSL2, FOXD1, FPR2, FRMD5, FRZB, FUT1, FUT4, FXN, FXYD5, FZD4, FZD5, FZD8, GABARAPL1, GABRB1, GADD45A, GAL3ST3, GALNT12, GALNT7, GAN, GAP43, GBE1, GBP3, GCFC2, GCSAM, GCSAML, GDF15, GDF5, GDPD5, GEM, GFPT1, GFPT2, GIT2, GJA1, GLDC, GLIPR1, GLIPR2, GLIS3, GLRX2, GLS2, GMCL1, GMFB, GNAZ, GNB4, GNB5, GNPTAB, GOLGA2, GOLM1, GP1BB, GPAT3, GPATCH2, GPC1, GPC4, GPC6, GPD1L, GPM6A, GPNMB, GPR157, GPR39, GPR87, GRB10, GRIA3, GRM8, GSK3B, GSN, GTF3C6, GUCY1A2, GXYLT1, H1-1, H2AC8, H3C10, H3C12, H3C14, H4C15, H4C8, H4C9, HAPLN3, HAS2, HAUS2, HBEGF, HDAC6, HDAC9, HDDC2, HECA, HECTD2, HERC4, HES4, HFM1, HINT3, HIPK3, HIVEP2, HKDC1, HLA-DRB3, HMCN1, HMGA1, HMGB3, HNMT, HNRNPLL, HOXA1, HOXA2, HOXA3, HOXA4, HOXA5, HOXA6, HOXC13, HPS3, HRH1, HS2ST1, HS3ST3A1, HS6ST3, HSPA4L, HSPA6, HSPE1, HSPG2, HTR4, HTR7, HTT, HUS1B, ICAM4, ICAM5, ICOSLG, IDS, IER5L, IFNAR2, IFNLR1, IFRD1, IFT56, IFT88, IGDCC4, IGF2BP2, IGFBP3, IGSF8, IKZF4, IL10RA, IL11, IL13RA1, IL13RA2, IL15, IL18BP, IL1B, IL1RAP, IL1RAPL1, IL31RA, IL32, IL33, IL4I1, IL4R, IL6R, IL7R, ING1, INKA2, INTU, IPMK, IQCN, IRAK2, IRX5, ITGA1, ITGA2, ITGA3, ITGA4, ITGA5, ITGA7, ITGAV, ITGB3, ITGB8, ITGBL1, ITIH5, ITM2A, ITPKB, JAM3, JAZF1, JMJD1C, JPT1, JUN, KANK3, KATNBL1, KCNC4, KCNG1, KCNG3, KCNH8, KCNK1, KCNK15, KCNK17, KCNK6, KCNN4, KCNS3, KCTD11, KDR, KHDRBS3, KHNYN, KIAA0040, KIAA1217, KIF21B, KIF26A, KIF2B, KIF5C, KITLG, KLF4, KLF5, KLF6, KLHDC8A, KLHL18, KLHL28, KLHL36, KLHL7, KLK15, KLK6, KMT5B, KPNA4, KPNA5, KREMEN2, KRTAP19-2, KYNU, LACTB2, LAMA1, LAMP2, LAMP3, LAMTOR5, LARGE2, LARP1B, LCOR, LDLR, LDOC1, LGALS2, LGALS3, LHFPL2, LHX8, LIF, LIMS3, LINS1, LITAF, LLGL2, LMBR1, LMBR1L, LMLN, LMO1, LNPEP, LONRF1, LONRF2, LONRF3, LOX, LOXL2, LPAR6, LPCAT1, LRATD1, LRFN4, LRP12, LRP8, LRPAP1, LRRC1, LRRC3B, LRRC4, LRRC49, LRRC4C, LRRC75A, LRRFIP1, LTAP1, LY96, LYNX1, LYPD1, MALL, MAN2A1, MANBAL, MAOB, MAP2, MAP2K3, MAP3K14, MAP3K15, MAP3K7CL, MAP3K9, MAP6D1, MAPKAP1, MARCKS, MARK1, MAST4, MB21D2, MBD6, MBNL1, MC4R, MCAM, MCL1, MDFIC, MDGA1, MDM2, MDM4, MDN1, MEAF6, MED10, MED12L, MED31, MEF2B, MEGF11, MEGF9, MELTF, METAP1, METTL1, METTL27, MFN1, MGST1, MID2, MIDN, MIMS2, MIX23, MKLN1, MLKL, MMAA, MME, MMP24, MMP7, MMP9, MOB1B, MPP3, MPP4, MREG, MRPL14, MRPL27, MRPL30, MRPL42, MRPS14, MRPS30, MSX2, MTFP1, MTHFD1L, MTMR12, MTRES1, MYH3, MYLIP, MYO10, MYO1E, MYO5A, MYO5B, MYOF, MYRF, NAALADL2, NABP1, NACC2, NAGS, NALCN, NALF2, NAMPT, NAP1L3, NAV1, NAV3, NBPF1, NCF2, NCR3LG1, NDFIP2, NDRG1, NDST3, NDUFAF2, NDUFB6, NDUFB7, NDUFC1, NECTIN4, NEDD4, NEDD4L, NEFL, NELL1, NEO1, NFAM1, NFATC2, NFKBIB, NFKBIZ, NGEF, NGFR, NGLY1, NHLRC2, NIBAN1, NKTR, NLRP1, NOCT, NOL4, NOL4L, NOM1, NOPCHAP1, NOTCH1, NOTCH4, NPAS2, NPAS3, NPC2, NPFFR2, NPY2R, NR2F2, NR3C1, NRDE2, NRG3, NRIP1, NRIP3, NRP1, NT5DC3, NTMT1, NTNG2, NTRK3, NUAK1, NUAK2, NUDCD1, NUDT10, NUDT14, NUFIP2, NXPE3, OCLN, ODAM, ODF2L, OGDH, OLFML2B, OPN1SW, OPRL1, OR1B1, OSBPL3, OSBPL6, OSMR, OSTF1, OSTM1, P2RX4, P2RY1, P4HA2, P4HA3, PAGE3, PALLD, PALM2AKAP2, PANK3, PANX2, PAPPA, PAQR3, PAQR4, PAQR7, PAQR9, PAXX, PCDH10, PCDH15, PCDH7, PCDHA4, PCDHA6, PCDHAC1, PCDHGB4, PCDHGB5, PCGF3, PCNX2, PCOLCE2, PDCD10, PDCD1LG2, PDCL, PDGFA, PDGFB, PDGFC, PDHX, PDIA2, PDIA5, PDLIM1, PDLIM3, PDLIM4, PDLIM7, PDRG1, PDSS1, PDXK, PEA15, PEX10, PFKFB3, PGM2L1, PGR, PHF7, PHLDA1, PHLDA2, PHLDA3, PHYHIP, PI15, PI3, PIEZO1, PIGH, PIK3CB, PIK3CD, PIP5K1A, PISD, PITPNM1, PITPNM2, PKIG, PLA2G2F, PLAGL1, PLAU, PLAUR, PLB1, PLCL2, PLCXD2, PLD1, PLEKHA1, PLEKHB2, PLEKHF2, PLEKHG6, PLEKHS1, PLK3, PLPP4, PLXDC1, PLXDC2, PLXNB1, PLXND1, PMAIP1, PODXL, POGK, POLH, POLR2L, POM121L2, POMP, POPDC2, PPA1, PPFIBP1, PPIC, PPIF, PPL, PPM1J, PPP1R7, PPP2R1B, PPP2R2B, PPP2R2C, PPP2R3A, PPP3R2, PPTC7, PRAP1, PRDX4, PRKAA2, PRKAB2, PRKAG2, PRKCD, PRNP, PROCR, PRORP, PROS1, PRP4K, PRR7, PRTG, PRXL2C, PSD3, PSMB9, PTAR1, PTBP2, PTBP3, PTER, PTGFR, PTGS2, PTHLH, PTPN3, PTPRD, PTPRG, PTPRJ, PTPRU, PTS, PURA, PUS7, PWWP3B, PXDC1, PXN, PYGL, QKI, QRSL1, RAB11FIP2, RAB11FIP4, RAB1A, RAB22A, RAB27A, RAB31, RAB3IP, RAB9B, RABGAP1L, RABGGTB, RABL2B, RAD23A, RAET1G, RAET1L, RALGPS1, RAP1GAP2, RAPGEF6, RAPH1, RASGRP1, RASGRP2, RASSF1, RASSF2, RASSF3, RASSF5, RASSF7, RBIS, RBSN, RCAN1, RCAN2, RCAN3, RDH10, RDH16, REEP6, REG3G, RELN, RELT, RFX3, RGMA, RGPD5, RGS12, RGS16, RGS17, RHBDD2, RHBDL3, RHEBL1, RHOV, RIN1, RIPK2, RNASE4, RND2, RND3, RNF11, RNF141, RNF144B, RNF175, RNF2, RNF38, RNF39, RNMT, ROM1, ROPN1L, RPL22L1, RPL3, RPL34, RPL9, RPS2, RPS24, RPS27L, RPS6KA1, RPS6KA3, RPS6KL1, RRAD, RRM2B, RSPH1, RTEL1, RTN1, S100A10, S100A11, S100A13, S100A16, S100A3, S100B, S1PR5, SACK1H, SACS, SAMD11, SAMD4A, SAMD8, SARAF, SAV1, SCARF1, SCN1B, SCN4B, SCRG1, SCUBE1, SDC4, SDK2, SEC11C, SEC14L2, SEC61G, SELENOW, SELPLG, SEMA4A, SEMA6B, SEMA6C, SERAC1, SERPINA3, SERPINB8, SERPINE1, SERPINE2, SERPING1, SERPINI1, SERTAD1, SESN1, SFTPD, SFXN1, SH2D5, SH3BP2, SH3KBP1, SHC4, SHISA5, SIKE1, SIRT4, SIX4, SKIL, SKP1, SLC12A2, SLC12A7, SLC15A4, SLC16A10, SLC16A3, SLC17A5, SLC22A4, SLC25A27, SLC25A37, SLC35A3, SLC35C1, SLC35E4, SLC35F2, SLC36A1, SLC41A2, SLC44A5, SLC45A3, SLC49A4, SLC4A3, SLC6A15, SLC6A6, SLC7A11, SLC7A2, SLC8A1, SLC9A7, SLCO2A1, SLCO2B1, SLIT2, SLITRK5, SLX1A, SLX9, SMAD1, SMIM29, SMIM7, SMOX, SMPDL3A, SMS, SMU1, SNAP91, SNAPC3, SNCG, SNN, SNRNP48, SNRPD1, SNRPE, SNRPG, SNX30, SNX8, SOCS3, SOCS5, SOX13, SOX2, SOX6, SP5, SPATA13, SPATA18, SPATA6L, SPCS3, SPEG, SPHK1, SPINT1, SPOCD1, SPON2, SPP1, SPPL2A, SPRED3, SPRY3, SPSB1, SPTLC2, SPTSSA, SRD5A3, SRFBP1, SRPX, SRPX2, SSR1, ST3GAL6, ST6GALNAC2, ST6GALNAC3, STAMBPL1, STAU2, STEAP1, STEAP2, STK11IP, STK4, STMN3, STRA6, STRADB, STRIP2, STRN3, STXBP2, SUSD4, SUSD6, SV2B, SV2C, SYN2, SYNE1, SYNGR2, SYNPO, SYNPR, SYT12, SYT16, SYTL2, SZT2, TACC1, TACSTD2, TADA2A, TALDO1, TAPBPL, TAX1BP3, TBC1D9, TBX4, TCAIM, TCEAL7, TCERG1L, TCIM, TDG, TDRP, TEAD4, TEKT2, TENT5A, TFAM, TFEC, TFPI, TFPI2, TGFBI, TGOLN2, THBS2, THSD1, TIAM2, TIMP2, TIPE3, TJP2, TLCD4, TLNRD1, TLR2, TLR4, TM4SF1, TM6SF2, TMBIM1, TMC6, TMEFF2, TMEM121, TMEM121B, TMEM131L, TMEM138, TMEM165, TMEM167B, TMEM17, TMEM185A, TMEM217, TMEM255A, TMEM255B, TMEM33, TMEM41B, TMEM54, TMEM59L, TMEM64, TMEM87B, TMEM9B, TMOD2, TMOD4, TMTC1, TNC, TNFAIP1, TNFAIP3, TNFRSF13C, TNFRSF21, TNFRSF6B, TNFRSF9, TNFSF9, TNKS2, TNNT1, TNRC6C, TNXB, TOR1A, TP53I11, TP53RK, TP53TG5, TPK1, TPMT, TRADD, TRAF1, TRAK1, TRAK2, TRAPPC10, TRAPPC5, TRIB2, TRIM13, TRIM22, TRIM35, TRIM36, TRIM4, TRIM47, TRIM55, TRIM61, TRIM67, TRIM9, TRMT9B, TRPC3, TSC1, TSC22D2, TSPAN1, TSPAN13, TSPAN2, TSPAN4, TSPAN5, TSPAN9, TSPYL4, TTC17, TTC39B, TTLL2, TTLL4, TTLL7, TUBA1C, TUSC2, TXN, TXNDC15, TXNL4A, TYW3, UBA6, UBASH3B, UBD, UBE3D, UBXN4, UBXN6, UCHL5, UGCG, UGT1A1, UGT8, UHMK1, ULBP2, ULBP3, UNG, UPK1A, UPP1, UQCR10, USB1, USF1, USF3, USP25, USP48, USP53, UTP23, UXT, VAMP4, VAMP5, VCAN, VDR, VGF, VHL, VIM, VKORC1L1, VMP1, VPS13C, VPS18, VTI1A, VWA1, WDFY1, WDFY3, WDR19, WDR33, WDR35, WDR4, WDR41, WDR44, WEE1, WIPI2, WNK4, WNT10B, WNT6, WNT7B, WWP2, WWTR1, XIAP, XRCC4, YAP1, YBX3, YEATS4, YIPF4, YOD1, ZBTB20, ZBTB26, ZBTB4, ZBTB46, ZBTB7C, ZC3H12A, ZC3H12C, ZC3H8, ZCCHC12, ZDHHC14, ZDHHC23, ZFAND4, ZHX2, ZIC4, ZMYND8, ZNF124, ZNF140, ZNF185, ZNF217, ZNF22, ZNF24, ZNF264, ZNF30, ZNF365, ZNF366, ZNF451, ZNF467, ZNF484, ZNF503, ZNF532, ZNF566, ZNF586, ZNF615, ZNF621, ZNF623, ZNF655, ZNF699, ZNF71, ZNF84, ZNHIT1, ZNHIT3, ZNHIT6, ZSCAN2, ZSCAN23, ZSCAN9

Column: mmc3.xlsx-Downregulated_in_CS_patients-Unnamed_1
Caption: were among the most significantly downregulated genes in CS patients also in this tissue (**Table S2**)  Table S2. Genes that Are Significantly Up- or Down-Regulated in CS Patients’ Cerebrum, Related to Figure 3
Genes (87): ADAMTS16, ADAMTS5, ADO, ARL5B, ASAP2, BDNF, C5orf22, C8orf34, CACNA1D, CARNMT1, CCSAP, CHAMP1, CNR1, CPSF6, CTNNA3, DYRK2, EGR1, EGR4, ELAVL2, ENSA, ENTPD3, ERBB4, ETV1, FAM135B, FAM13B, G3BP2, GABPB2, GABRG3, GPAT3, GPATCH2L, HDX, HNRNPU, HOMER1, KCNA1, KCNA2, KCND2, KIF21A, KLHL15, LRP2BP, LURAP1, MBD2, MBTPS2, MFAP3, MICOS10, MRAP2, MSL2, NAB1, NOL4L, NPAS4, NR4A1, NR4A2, NR4A3, OSBPL6, PCDHA6, PCDHA8, PCDHGA6, PDE10A, PGAP1, PKD2L2, PLD5, PPM1E, PWWP2A, PXK, RALGPS1, RANBP6, RAPH1, RMND5A, RPS6KL1, SANBR, SERF1B, SFPQ, SLC36A1, SPRY3, SPTSSB, ST8SIA3, STXBP5L, SYT9, TAF5, TBL1XR1, TMC7, TSSK2, UBASH3B, UBE2D2, VIT, VWC2, ZNF286A, ZNF583

Column: mmc3.xlsx-Upregulated_in_CS_patients-Unnamed_1
Genes (341): ABHD4, ABI3, ADAMTS9, ADAMTSL4, ADIRF, ADORA3, AGTRAP, ALDH1L1, ALDH3B1, ALDH4A1, ALPK1, ANGPT2, ANGPTL4, ANPEP, ANXA1, ANXA2, APLNR, APOC2, APOLD1, AQP1, ARHGAP30, ARPC1B, ASAP3, BCL3, BLVRB, BST2, C1QA, C1QB, C1QC, C1R, C1S, C2, C4B, C5AR1, CA12, CALCOCO2, CAPG, CASP1, CASP4, CASP5, CD14, CD163, CD300A, CD44, CD68, CD74, CD93, CDKN1A, CEBPD, CFB, CFI, CHI3L1, CHI3L2, CHST3, CIART, CLDN5, CLIC1, COL4A1, CP, CPVL, CSF3R, CTF1, CTSS, CXCR4, CYBA, CYP4F11, CYTH4, DDAH2, DDIT4, DENND1C, DHRS3, EDN1, EFNA1, EIF4EBP1, EML3, EMP1, EMP3, ENTREP1, EPSTI1, ERBB2, EVA1C, FCER1G, FCGBP, FCGR1A, FCGR2A, FCGR2B, FCGR2C, FCGR3A, FCGR3B, FCGRT, FERMT3, FKBP5, FPR1, FXYD3, FXYD5, GADD45A, GALK1, GBP1, GBP2, GBP3, GFAP, GGT5, GLIS3, GMFG, GOLT1A, GPSM3, GYPC, HAMP, HAP1, HAUS4, HBB, HBD, HCK, HCLS1, HIF3A, HLA-C, HLA-DMA, HLA-DMB, HLA-DOA, HLA-DPA1, HLA-DQA1, HLA-DQB1, HLA-DRA, HLA-DRB1, HLA-DRB3, HLA-DRB5, HLA-E, HMOX1, HSPA6, HSPG2, IFI16, IFI27, IFI30, IFI35, IFI44L, IFI6, IFITM1, IFITM2, IFITM3, IGFLR1, IL13RA1, IL17RC, IL18, IL32, IRAG1, IRF7, IRF9, ITGA5, ITGAL, ITGB2, ITGB4, ITPKB, JAK3, KCNN4, KIAA0040, LAIR1, LCP1, LDHD, LGALS9, LGI4, LILRA6, LILRB1, LILRB2, LILRB3, LIMS1, LIMS3, LRP10, LTBR, LY96, MAOB, MAP3K8, MCM5, MERTK, MFNG, MGST1, MLKL, MPZL2, MR1, MRO, MS4A4A, MS4A6A, MS4A7, MSN, MT1A, MT1G, MT1M, MT1X, MT2A, MTHFD2, MUC1, MVP, MX1, MX2, MYOF, NCF1, NCF4, NEURL2, NFKB2, NKAIN4, NLRC5, NMI, NQO1, NRP2, OAS1, OAS2, OSGIN1, OSMR, PARP10, PARP14, PARP9, PBXIP1, PDLIM4, PECAM1, PGGHG, PHF11, PHYHD1, PLAAT4, PLAUR, PLB1, PLCD1, PLEKHA4, PLEKHO2, PLIN2, PLIN3, PLSCR1, PLSCR4, PML, PRICKLE3, PSMB8, PSMB9, PTPN6, PTPRC, PXDC1, PYGL, PYHIN1, RAB20, RAB34, RAB3IL1, RAC2, RAMP1, RASL12, RENBP, RFX4, RGS1, RHOC, RIN3, RNASE2, RNASE4, ROM1, RPE65, RPS27L, RSPO4, S100A11, S100A16, S100A8, S100A9, S1PR3, SCARA3, SCIN, SCPEP1, SDC4, SELL, SERPINA1, SERPINA3, SERPINA5, SERPINB1, SERPING1, SERPINH1, SH3BP2, SH3TC1, SIGLEC1, SIGLEC7, SIGLEC9, SLC14A1, SLC16A3, SLC2A5, SLC4A11, SLC7A2, SLCO4A1, SMOX, SOCS3, SOX9, SP110, SPATA13, SPI1, SPP1, SQOR, STAB1, STAP2, STAT5A, STOM, SWAP70, TAGLN2, TAP1, TCIRG1, TEAD2, TGFBI, TGM2, THEMIS2, TIMP1, TLR2, TMBIM1, TMT1B, TNFRSF10D, TNFRSF11B, TNFRSF14, TNFRSF1A, TNFRSF1B, TNFSF12-TNFSF13, TNFSF13, TNIP2, TP53, TP53BP2, TPD52L1, TRAF3IP2, TREML1, TRIM14, TRIM22, TRIM5, TRIP10, TRIP6, TSPO, TTC23, TUBB6, TYROBP, UBA7, UNC93B1, VAMP5, VAMP8, VASN, VASP, VIM, VSIG4, VSIR, WAS, WEE1, WWTR1, XAF1, YBX3, ZFP36, ZMYND12
